Gene lists read by software from the paper's tables and supplementary files (Rummagene). Names were converted to human gene symbols, whatever the organism studied; row order is not kept.

Genes (97): ADAR B2M BATF2 BST2 C1S CASP1 CASP8 CCRL2 CD47 CD74 CMPK2 CMTR1 CNP CSF1 CXCL10 CXCL11 DDX60 DHX58 EIF2AK2 ELF1 EPSTI1 GBP2 GBP4 GMPR HELZ2 HERC6 HLA-C IFI27 IFI30 IFI35 IFI44 IFI44L IFIH1 IFIT2 IFIT3 IFITM1 IFITM2 IFITM3 IL15 IL4R IL7 IRF1 IRF2 IRF7 IRF9 ISG15 ISG20 LAMP3 LAP3 LGALS3BP LPAR6 LY6E MOV10 MVB12A MX1 NCOA7 NMI NUB1 OAS1 OASL OGFR PARP12 PARP14 PARP9 PLSCR1 PNPT1 PROCR PSMA3 PSMB8 PSMB9 PSME1 PSME2 RIPK2 RNF31 RSAD2 RTP4 SAMD9 SAMD9L SELL SLC25A28 SP110 STAT2 TAP1 TDRD7 TENT5A TMEM140 TRAFD1 TRIM14 TRIM21 TRIM25 TRIM26 TRIM5 TXNIP UBA7 UBE2L6 USP18 WARS1
Column: Table6.XLSX-Sheet1-Unnamed_25
Caption: Click here for additional data file

Genes (200): ADAR APOL6 ARID5B ARL4A AUTS2 B2M BANK1 BATF2 BPGM BST2 BTG1 C1R C1S CASP1 CASP3 CASP4 CASP7 CASP8 CCL2 CCL5 CCL7 CD274 CD38 CD40 CD69 CD74 CD86 CDKN1A CFB CFH CIITA CMKLR1 CMPK2 CMTR1 CSF2RB CXCL10 CXCL11 CXCL9 DDX60 DHX58 EIF2AK2 EIF4E3 EPSTI1 FAS FCGR1A FGL2 FPR1 GBP4 GBP6 GCH1 GPR18 GZMA HELZ2 HERC6 HIF1A HLA-A HLA-B HLA-DMA HLA-DQA1 HLA-DRB1 HLA-G ICAM1 IDO1 IFI27 IFI30 IFI35 IFI44 IFI44L IFIH1 IFIT1 IFIT2 IFIT3 IFITM2 IFITM3 IFNAR2 IL10RA IL15 IL15RA IL18BP IL2RB IL4R IL6 IL7 IRF1 IRF2 IRF4 IRF5 IRF7 IRF8 IRF9 ISG15 ISG20 ISOC1 ITGB7 JAK2 KLRK1 LAP3 LATS2 LCP2 LGALS3BP LY6E LYSMD2 MARCHF1 MT2A MTHFD2 MVP MX1 MX2 MYD88 NAMPT NCOA3 NFKB1 NFKBIA NLRC5 NMI NOD1 NUP93 OAS2 OAS3 OASL OGFR P2RY14 PARP12 PARP14 PDE4B PELI1 PFKP PIM1 PLA2G4A PLSCR1 PML PNP PNPT1 PSMA2 PSMA3 PSMB10 PSMB2 PSMB8 PSMB9 PSME1 PSME2 PTGS2 PTPN1 PTPN2 PTPN6 RAPGEF6 RBCK1 RIGI RIPK1 RIPK2 RNF213 RNF31 RSAD2 RTP4 SAMD9L SAMHD1 SECTM1 SELP SERPING1 SLAMF7 SLC25A28 SOCS1 SOCS3 SOD2 SP110 SPPL2A SRI SSPN ST3GAL5 ST8SIA4 STAT1 STAT2 STAT3 STAT4 TAP1 TAPBP TDRD7 TMT1B TNFAIP2 TNFAIP3 TNFAIP6 TNFSF10 TOR1B TRAFD1 TRIM14 TRIM21 TRIM25 TRIM26 TXNIP UBE2L6 UPP1 USP18 VAMP5 VAMP8 VCAM1 WARS1 XAF1 XCL1 ZBP1 ZNFX1
Column: Table6.XLSX-Sheet1-Unnamed_26
Caption: Click here for additional data file

Genes (200): ABCB11 ABCG4 ACTC1 ADRA2C AKR1B10 ALOX12B AMBN ARHGDIG ARPP21 ASB7 ATP4A ATP6V1B1 BARD1 BMPR1B BRDT BTG2 C5 CACNA1F CACNG1 CALCB CALML5 CAMK1D CAPN9 CCDC106 CCNA1 CCR8 CD207 CD40LG CD80 CDH16 CDKAL1 CELSR2 CHRNG CHST2 CKM CLDN16 CLDN8 CLPS CLSTN3 CNTFR COL2A1 COPZ2 COQ8A CPA2 CPB1 CPEB3 CYP11B2 CYP39A1 DCC DLK2 DTNB EDAR EDN1 EDN2 EFHD1 EGF ENTPD7 EPHA5 FGF16 FGF22 FGFR3 FGGY FSHB GAMT GDNF GP1BA GP2 GPR19 GPR3 GPRC5C GRID2 GTF3C5 HNF1A HSD11B2 HTR1B HTR1D IDUA IFI44L IFNG IGFBP2 IL12B IL5 INSL5 IRS4 ITGB1BP2 ITIH3 KCND1 KCNE2 KCNMB1 KCNN1 KCNQ2 KLHDC8A KLK7 KLK8 KMT2D KRT1 KRT13 KRT15 KRT4 KRT5 LFNG LGALS7 LYPD3 MACROH2A2 MAGIX MAST3 MEFV MFSD6 MSH5 MTHFR MX1 MYH7 MYO15A MYOT NGB NOS1 NPHS1 NPY4R NR4A2 NR6A1 NRIP2 NTF3 NUDT11 OXT P2RX6 P2RY4 PAX3 PAX4 PCDHB1 PDCD1 PDE6B PDK2 PKP1 PLAG1 PNMT PRKN PRODH PROP1 PTGFR PTPRJ RGS11 RIBC2 RSAD2 RYR1 RYR2 SCGB1A1 SCN10A SELENOP SERPINA10 SERPINB2 SGK1 SHOX2 SIDT1 SKIL SLC12A3 SLC16A7 SLC25A23 SLC29A3 SLC30A3 SLC38A3 SLC5A5 SLC6A14 SLC6A3 SMPX SNCB SNN SOX10 SPHK2 SPRR3 SPTBN2 SSTR4 STAG3 SYNPO TAS2R4 TCF7L1 TCL1A TENM2 TENT5C TEX15 TFAP2B TFCP2L1 TFF2 TG TGFB2 TGM1 THNSL2 THRB TLX1 TNNI3 TSHB UGT2B17 UPK3B VPREB1 VPS50 WNT16 YBX2 YPEL1 ZBTB16 ZC2HC1C ZNF112
Column: Table6.XLSX-Sheet1-Unnamed_27
Caption: Click here for additional data file

Genes (200): ABCB1 ACE ADAM17 ADAM8 ADAMDEC1 ADGRA2 ADGRL4 AKAP12 AKT2 ALDH1A2 ALDH1A3 AMMECR1 ANGPTL4 ANKH ANO1 ANXA10 APOD ARG1 ATG10 AVL9 BIRC3 BMP2 BPGM BTBD3 BTC C3AR1 CA2 CAB39L CBL CBR4 CBX8 CCL20 CCND2 CCSER2 CD37 CDADC1 CFB CFH CFHR2 CIDEA CLEC4A CMKLR1 CPE CROT CSF2 CSF2RA CTSS CXCL10 CXCR4 DCBLD2 DNMBP DOCK2 DUSP6 EMP1 ENG EPB41L3 EPHB2 EREG ERO1A ETS1 ETV1 ETV4 ETV5 EVI5 F13A1 F2RL1 FBXO4 FCER1G FGF9 FLT4 FUCA1 G0S2 GABRA3 GADD45G GALNT3 GFPT2 GLRX GNG11 GPNMB GPRC5B GUCY1A1 GYPC H2BC3 HBEGF HDAC9 HKDC1 HOXD11 HSD11B1 ID2 IGF2 IGFBP3 IKZF1 IL10RA IL1B IL2RG IL33 IL36R IL7R INHBA IRF8 ITGA2 ITGB2 ITGBL1 JUP KCNN4 KIF5C KLF4 LAPTM5 LAT2 LCP1 LIF LY96 MAFB MALL MAP3K1 MAP4K1 MAP7 MMD MMP10 MMP11 MMP9 MPZL2 MTMR10 MYCN NAP1L2 NGF NIN NR0B2 NR1H4 NRP1 PCP4 PCSK1N PDCD1LG2 PECAM1 PEG3 PIGR PLAT PLAU PLAUR PLEK2 PLVAP PPBP PPP1R15A PRDM1 PRELID3B PRKG2 PRRX1 PSMB8 PTBP2 PTCD2 PTGS2 PTPRR RABGAP1L RBM4 RBP4 RELN RETN RGS16 SATB1 SCG3 SCG5 SCN1B SDCCAG8 SEMA3B SERPINA3 SLPI SNAP25 SNAP91 SOX9 SPARCL1 SPON1 SPP1 SPRY2 ST6GAL1 STRN TFPI TLR8 TMEM100 TMEM158 TMEM176A TMEM176B TNFAIP3 TNFRSF1B TNNT2 TOR1AIP2 TPH1 TRAF1 TRIB1 TRIB2 TSPAN1 TSPAN13 TSPAN7 USH1C USP12 VWA5A WDR33 WNT7A YRDC ZNF277 ZNF639
Column: Table6.XLSX-Sheet1-Unnamed_28
Caption: Click here for additional data file

Genes (199): ABI1 ABL1 ABR ACTN4 AKAP13 ALMS1 ALS2 ANLN APC ARAP3 ARF6 ARFGEF1 ARFIP2 ARHGAP10 ARHGAP27 ARHGAP29 ARHGAP4 ARHGAP5 ARHGDIA ARHGEF11 ARHGEF12 ARHGEF2 ARHGEF3 ARHGEF7 ARL8A ATG4B AURKA BCAR1 BCL2L11 BCR BIN1 BIRC5 BRCA2 BUB1 CAPZB CCDC88A CCNB2 CD2AP CDC27 CDC42 CDC42BPA CDC42EP1 CDC42EP2 CDC42EP4 CDK1 CDK5RAP2 CENPE CENPF CEP131 CEP192 CEP250 CEP57 CEP72 CKAP5 CLASP1 CLIP1 CLIP2 CNTRL CNTROB CPAP CSNK1D CTTN CYTH2 DLG1 DLGAP5 DOCK2 DOCK4 DST DYNC1H1 DYNLL2 ECT2 EPB41 EPB41L2 ESPL1 EZR FARP1 FBXO5 FGD4 FGD6 FLNA FLNB FSCN1 GEMIN4 GSN HDAC6 HOOK3 INCENP ITSN1 KATNA1 KATNB1 KIF11 KIF15 KIF1B KIF20B KIF22 KIF23 KIF2C KIF3B KIF3C KIF4A KIF5B KIFAP3 KLC1 KNTC1 KPTN LATS1 LLGL1 LMNB1 LRPPRC MAP1S MAP3K11 MAPRE1 MARCKS MARK4 MID1 MID1IP1 MYH10 MYH9 MYO1E MYO9B NCK1 NCK2 NDC80 NEDD9 NEK2 NET1 NF1 NIN NOTCH2 NUMA1 NUSAP1 OPHN1 PAFAH1B1 PALLD PCGF5 PCM1 PCNT PDLIM5 PIF1 PKD2 PLEKHG2 PLK1 PPP4R2 PRC1 PREX1 PXN RAB3GAP1 RABGAP1 RACGAP1 RALBP1 RANBP9 RAPGEF5 RAPGEF6 RASA1 RASA2 RASAL2 RFC1 RHOF RHOT2 RICTOR ROCK1 SAC3D1 SASS6 SEPTIN9 SHROOM1 SHROOM2 SMC1A SMC3 SMC4 SORBS2 SOS1 SPTAN1 SPTBN1 SSH2 STAU1 STK38L SUN2 SYNPO TAOK2 TBCD TIAM1 TLK1 TOP2A TPX2 TRIO TSC1 TTK TUBA4A TUBD1 TUBGCP2 TUBGCP3 TUBGCP5 TUBGCP6 UXT VCL WASF1 WASF2 WASL YWHAE
Column: Table6.XLSX-Sheet1-Unnamed_29
Caption: Click here for additional data file

Genes (200): ABCF2 ACACA ACLY ACSL3 ACTR2 ACTR3 ADD3 ADIPOR2 AK4 ALDOA ARPC5L ASNS ATP2A2 ATP5MC1 ATP6V1D AURKA BCAT1 BHLHE40 BTG2 BUB1 CACYBP CALR CANX CCNF CCNG1 CCT6A CD9 CDC25A CDKN1A CFP COPS5 CORO1A CTH CTSC CXCR4 CYB5B CYP51A1 DAPP1 DDIT3 DDIT4 DDX39A DHCR24 DHCR7 DHFR EBP EDEM1 EEF1E1 EGLN3 EIF2S2 ELOVL5 ELOVL6 ENO1 EPRS1 ERO1A ETF1 FADS1 FADS2 FDXR FGL2 FKBP2 G6PD GAPDH GBE1 GCLC GGA2 GLA GLRX GMPS GOT1 GPI GSK3B GSR GTF2H1 HK2 HMBS HMGCR HMGCS1 HPRT1 HSP90B1 HSPA4 HSPA5 HSPA9 HSPD1 HSPE1 IDH1 IDI1 IFI30 IFRD1 IGFBP5 IMMT INSIG1 ITGB2 LDHA LDLR LGMN LTA4H M6PR MAP2K3 MCM2 MCM4 ME1 MLLT11 MTHFD2 MTHFD2L NAMPT NFIL3 NFKBIB NFYC NHERF1 NIBAN1 NMT1 NUFIP1 NUP205 NUPR1 P4HA1 PDAP1 PDK1 PFKL PGK1 PGM1 PHGDH PIK3R3 PITPNB PLK1 PLOD2 PNO1 PNP POLR3G PPA1 PPIA PPP1R15A PRDX1 PSAT1 PSMA3 PSMA4 PSMB5 PSMC2 PSMC4 PSMC6 PSMD12 PSMD13 PSMD14 PSME3 PSMG1 PSPH QDPR RAB1A RDH11 RIT1 RPA1 RPN1 RRM2 RRP9 SC5D SCD SDF2L1 SEC11A SERP1 SERPINH1 SHMT2 SKAP2 SLA SLC1A4 SLC1A5 SLC2A1 SLC2A3 SLC37A4 SLC6A6 SLC7A11 SLC7A5 SORD SQLE SQSTM1 SRD5A1 SSR1 STARD4 STC1 STIP1 SYTL2 TBK1 TCEA1 TES TFRC TM7SF2 TMEM97 TOMM40 TPI1 TRIB3 TUBA4A TUBG1 TXNRD1 UBE2D3 UCHL5 UFM1 UNG USO1 VLDLR WARS1 XBP1 YKT6
Column: Table6.XLSX-Sheet1-Unnamed_30
Caption: Click here for additional data file

Genes (200): ABCE1 ACP1 AIMP2 AP3S1 APEX1 BUB3 C1QBP CAD CANX CBX3 CCNA2 CCT2 CCT3 CCT4 CCT5 CCT7 CDC20 CDC45 CDK2 CDK4 CLNS1A CNBP COPS5 COX5A CSTF2 CTPS1 CUL1 CYC1 DDX18 DDX21 DEK DHX15 DUT EEF1B2 EIF1AX EIF2S1 EIF2S2 EIF3B EIF3D EIF3J EIF4A1 EIF4E EIF4G2 EIF4H EPRS1 ERH ETF1 EXOSC7 FAM120A FBL G3BP1 GLO1 GNL3 GOT2 GSPT1 H2AZ1 HDAC2 HDDC2 HDGF HNRNPA1 HNRNPA2B1 HNRNPA3 HNRNPC HNRNPD HNRNPR HNRNPU HPRT1 HSP90AB1 HSPD1 HSPE1 IARS1 IFRD1 ILF2 IMPDH2 KARS1 KPNA2 KPNB1 LDHA LSM2 LSM7 MAD2L1 MCM2 MCM4 MCM5 MCM6 MCM7 MRPL23 MRPL9 MRPS18B MYC NAP1L1 NCBP1 NCBP2 NDUFAB1 NHP2 NME1 NOLC1 NOP16 NOP56 NPM1 ODC1 ORC2 PA2G4 PABPC1 PABPC4 PCBP1 PCNA PGK1 PHB1 PHB2 POLD2 POLE3 PPIA PPM1G PRDX3 PRDX4 PRPF31 PRPS2 PSMA1 PSMA2 PSMA4 PSMA6 PSMA7 PSMB2 PSMB3 PSMC4 PSMC6 PSMD1 PSMD14 PSMD3 PSMD7 PSMD8 PTGES3 PWP1 RACK1 RAD23B RAN RANBP1 RFC4 RNPS1 RPL14 RPL18 RPL22 RPL34 RPL6 RPLP0 RPS10 RPS2 RPS3 RPS5 RPS6 RRM1 RRP9 RSL1D1 RUVBL2 SERBP1 SET SF3A1 SF3B3 SLC25A3 SMARCC1 SNRPA SNRPA1 SNRPB2 SNRPD1 SNRPD2 SNRPD3 SNRPG SRM SRPK1 SRSF1 SRSF2 SRSF3 SRSF7 SSB SSBP1 STARD7 SYNCRIP TARDBP TCP1 TFDP1 TOMM70 TRA2B TRIM28 TUFM TXNL4A TYMS U2AF1 UBA2 UBE2E1 UBE2L3 USP1 VBP1 VDAC1 VDAC3 XPO1 XPOT XRCC6 YWHAE YWHAQ
Column: Table6.XLSX-Sheet1-Unnamed_31
Caption: Click here for additional data file

Genes (58): AIMP2 BYSL CBX3 CDK4 DCTPP1 DDX18 DUSP2 EXOSC5 FARSA FASTKD4 GNL3 GRWD1 HK2 HSPD1 HSPE1 IMP4 IPO4 LAS1L MAP3K6 MCM4 MCM5 MPHOSPH10 MRTO4 MYBBP1A MYC NDUFAF4 NIP7 NOC4L NOLC1 NOP16 NOP2 NOP56 NPM1 PA2G4 PES1 PHB1 PLK1 PLK4 PPAN PPRC1 PRMT3 PUS1 RABEPK RCL1 RRP12 RRP9 SLC19A1 SLC29A2 SORD SRM SUPV3L1 TCOF1 TFB2M TMEM97 UNG UTP20 WDR43 WDR74
Column: Table6.XLSX-Sheet1-Unnamed_32
Caption: Click here for additional data file

Genes (200): ABLIM1 ACHE ACSL1 ACTA1 ACTC1 ACTN2 ACTN3 ADAM12 ADCY9 AEBP1 AGL AGRN AK1 AKT2 ANKRD2 APLNR APOD APP ATP2A1 ATP6AP1 BAG1 BDKRB2 BHLHE40 BIN1 CACNA1H CACNG1 CAMK2B CASQ1 CASQ2 CAV3 CD36 CDH13 CDKN1A CFD CHRNA1 CHRNB1 CHRNG CKB CKM CKMT2 CLU CNN3 COL15A1 COL1A1 COL3A1 COL4A2 COL6A2 COL6A3 COX6A2 COX7A1 CRAT CRYAB CSRP3 CTF1 DAPK2 DENND2B DES DMD DMPK DTNA EFS EIF4A2 ENO3 EPHB3 ERBB3 FABP3 FDPS FGF2 FHL1 FKBP1B FLII FOXO4 FST FXYD1 GAA GABARAPL2 GADD45B GJA5 GNAO1 GPX3 GSN HBEGF HDAC5 HRC HSPB2 HSPB8 IFRD1 IGF1 IGFBP3 IGFBP7 ITGA7 ITGB1 ITGB4 ITGB5 KCNH1 KCNH2 KIFC3 KLF5 LAMA2 LARGE1 LDB3 LPIN1 LSP1 MAPK12 MAPRE3 MB MEF2A MEF2C MEF2D MRAS MYBPC3 MYBPH MYF6 MYH1 MYH11 MYH2 MYH3 MYH4 MYH7 MYH8 MYH9 MYL1 MYL11 MYL2 MYL3 MYL4 MYL6B MYL7 MYLK MYO1C MYOG MYOM1 MYOM2 MYOZ1 NAV2 NCAM1 NOS1 NOTCH1 NQO1 OCEL1 PC PDE4DIP PDLIM7 PFKM PGAM2 PICK1 PKIA PLXNB2 PPFIA4 PPP1R3C PRNP PSEN2 PTGIS PTP4A3 PVALB PYGM RB1 REEP1 RIT1 RYR1 SCD SCHIP1 SGCA SGCD SGCG SH2B1 SH3BGR SIRT2 SLC6A8 SLN SMTN SOD3 SORBS1 SORBS3 SPARC SPDEF SPEG SPHK1 SPTAN1 SSPN STC2 SVIL SYNGR2 TAGLN TCAP TEAD4 TGFB1 TNNC1 TNNC2 TNNI1 TNNI2 TNNT1 TNNT2 TNNT3 TPD52L1 TPM2 TPM3 TSC2 VIPR1 WWTR1
Column: Table6.XLSX-Sheet1-Unnamed_33
Caption: Click here for additional data file

Genes (32): APH1A ARRB1 CCND1 CUL1 DLL1 DTX1 DTX2 DTX4 FBXW11 FZD1 FZD5 FZD7 HES1 HEYL JAG1 KAT2A LFNG MAML2 NOTCH1 NOTCH2 NOTCH3 PPARD PRKCA PSEN2 PSENEN RBX1 SAP30 SKP1 ST3GAL6 TCF7L2 WNT2 WNT5A
Column: Table6.XLSX-Sheet1-Unnamed_34
Caption: Click here for additional data file

Genes (200): ABCB7 ACAA1 ACAA2 ACADM ACADSB ACADVL ACAT1 ACO2 AFG3L2 AIFM1 ALAS1 ALDH6A1 ATP1B1 ATP5F1A ATP5F1B ATP5F1C ATP5F1D ATP5F1E ATP5MC1 ATP5MC2 ATP5MC3 ATP5ME ATP5MF ATP5MG ATP5PB ATP5PD ATP5PF ATP5PO ATP6AP1 ATP6V0B ATP6V0C ATP6V0E1 ATP6V1C1 ATP6V1D ATP6V1E1 ATP6V1F ATP6V1G1 ATP6V1H BAX BCKDHA BDH2 CASP7 COX10 COX11 COX15 COX17 COX4I1 COX5A COX5B COX6A1 COX6B1 COX6C COX7A2 COX7A2L COX7B COX7C COX8A COXFA4 CPT1A CS CYB5A CYB5R3 CYC1 CYCS DECR1 DLAT DLD DLST ECH1 ECHS1 ECI1 ETFA ETFB ETFDH FDX1 FH FXN GLUD1 GOT2 GPI GPX4 GRPEL1 HADHA HADHB HCCS HSD17B10 HSPA9 HTRA2 IDH1 IDH2 IDH3A IDH3B IDH3G IMMT ISCA1 ISCU LDHA LDHB LRPPRC MAOB MDH1 MDH2 MFN2 MGST3 MPC1 MRPL11 MRPL15 MRPL34 MRPL35 MRPS11 MRPS12 MRPS15 MRPS22 MRPS30 MTRF1 MTRR MTX2 NDUFA1 NDUFA2 NDUFA3 NDUFA5 NDUFA6 NDUFA7 NDUFA8 NDUFA9 NDUFAB1 NDUFB1 NDUFB2 NDUFB3 NDUFB4 NDUFB5 NDUFB6 NDUFB7 NDUFB8 NDUFC1 NDUFC2 NDUFS1 NDUFS2 NDUFS3 NDUFS4 NDUFS6 NDUFS7 NDUFS8 NDUFV1 NDUFV2 NNT NQO2 OAT OGDH OPA1 OXA1L PDHA1 PDHB PDHX PDK4 PDP1 PHB2 PHYH PMPCA POLR2F POR PRDX3 RETSAT RHOT1 RHOT2 SDHA SDHB SDHC SDHD SLC25A11 SLC25A12 SLC25A20 SLC25A3 SLC25A4 SLC25A5 SLC25A6 SUCLA2 SUCLG1 SUPV3L1 SURF1 TCIRG1 TIMM10 TIMM13 TIMM17A TIMM50 TIMM8B TIMM9 TOMM22 TOMM70 UQCR10 UQCR11 UQCRB UQCRC1 UQCRC2 UQCRFS1 UQCRH UQCRQ VDAC1 VDAC2 VDAC3
Column: Table6.XLSX-Sheet1-Unnamed_35
Caption: Click here for additional data file

Genes (199): ABAT ABCC5 ABHD4 ACVR1B ADA AEN AK1 ALOX15B ANKRA2 APAF1 APP ATF3 BAIAP2 BAK1 BAX BLCAP BMP2 BTG1 BTG2 CASP1 CCND2 CCND3 CCNG1 CCNK CCP110 CD81 CD82 CDH13 CDK5R1 CDKN1A CDKN2A CDKN2AIP CDKN2B CEBPA CGRRF1 CLCA2 COQ8A CSRNP2 CTSD CTSF CYFIP2 DCXR DDB2 DDIT3 DDIT4 DEF6 DGKA DNTTIP2 DRAM1 EI24 ELP1 EPHA2 EPHX1 EPS8L2 ERCC5 F2R FAM162A FAS FBXW7 FDXR FGF13 FOS FOXO3 FUCA1 GADD45A GLS2 GM2A GPX2 H1-2 H2AC25 H2AJ HBEGF HDAC3 HEXIM1 HINT1 HMOX1 HRAS HSPA4L IER3 IER5 IFI30 IL1A INHBB IP6K2 IRAG2 IRAK1 ISCU ITGB4 JAG2 JUN KIF13B KLF4 KLK8 KRT17 LDHB LIF MAPKAPK3 MDM2 MKNK2 MXD1 MXD4 NDRG1 NHLH2 NINJ1 NOL8 NOTCH1 NUDT15 NUPR1 OSGIN1 PCNA PDGFA PERP PHLDA3 PIDD1 PITPNC1 PLK2 PLK3 PLXNB2 PMM1 POLH POM121 PPM1D PPP1R15A PRKAB1 PRMT2 PROCR PTPN14 PTPRE RAB40C RACK1 RAD51C RAD9A RALGDS RAP2B RB1 RCHY1 RETSAT RGS16 RHBDF2 RNF19B RPL18 RPL36 RPS12 RPS27L RRAD RRP8 RXRA S100A10 S100A4 SAT1 SDC1 SEC61A1 SERPINB5 SERTAD3 SESN1 SFN SLC19A2 SLC35D1 SLC3A2 SLC7A11 SOCS1 SP1 SPHK1 ST14 STEAP3 STOM TAP1 TAX1BP3 TCHH TCN2 TGFA TGFB1 TM4SF1 TM7SF3 TNFSF9 TNNI1 TOB1 TP53 TP63 TPD52L1 TPRKB TRAF4 TRAFD1 TRIAP1 TRIB3 TSC22D1 TSPYL2 TXNIP UPP1 VAMP8 VDR VWA5A WRAP73 WWP1 XPC ZBTB16 ZFP36L1 ZMAT3 ZNF365
Column: Table6.XLSX-Sheet1-Unnamed_36
Caption: Click here for additional data file

Genes (40): ABCC8 AKT3 CHGA DCX DPP4 ELP4 FOXA2 FOXO1 G6PC2 GCG GCK HNF1A IAPP INS INSM1 ISL1 LMO2 MAFB NEUROD1 NEUROG3 NKX2-2 NKX6-1 PAK3 PAX4 PAX6 PCSK1 PCSK2 PDX1 PKLR SCGN SEC11A SLC2A2 SPCS1 SRP14 SRP9 SRPRB SST STXBP1 SYT13 VDR
Column: Table6.XLSX-Sheet1-Unnamed_37
Caption: Click here for additional data file

Genes (104): ABCB1 ABCB4 ABCB9 ABCC5 ABCC8 ABCD1 ABCD2 ABCD3 ACAA1 ACOT8 ACOX1 ACSL1 ACSL4 ACSL5 ALB ALDH1A1 ALDH9A1 ATXN1 BCL10 CACNA1B CADM1 CAT CDK7 CEL CLN6 CLN8 CNBP CRABP1 CRABP2 CRAT CTBP1 CTPS1 DHCR24 DHRS3 DIO1 DLG4 ECH1 ECI2 EHHADH ELOVL5 EPHX2 ERCC1 ERCC3 ESR2 FABP6 FADS1 FDPS FIS1 GNPAT GSTK1 HAO2 HMGCL HRAS HSD11B2 HSD17B11 HSD17B4 HSD3B7 IDE IDH1 IDH2 IDI1 ISOC1 ITGB1BP1 LONP2 MLYCD MSH2 MVP NR1I2 NUDT19 PABPC1 PEX11A PEX11B PEX13 PEX14 PEX2 PEX5 PEX6 PRDX1 PRDX5 RDH11 RETSAT RXRG SCGB1A1 SCP2 SEMA3C SERPINA6 SIAH1 SLC23A2 SLC25A17 SLC25A19 SLC25A4 SLC27A2 SLC35B2 SMARCC1 SOD1 SOD2 STS SULT2B1 TOP2A TSPO TTR UGT2B17 VPS4B YWHAH
Column: Table6.XLSX-Sheet1-Unnamed_38
Caption: Click here for additional data file

Genes (105): ACACA ACTR2 ACTR3 ADCY2 AKT1 AKT1S1 AP2M1 ARF1 ARHGDIA ARPC3 ATF1 CAB39 CAB39L CALR CAMK4 CDK1 CDK2 CDK4 CDKN1A CDKN1B CFL1 CLTC CSNK2B CXCR4 DAPP1 DDIT3 DUSP3 E2F1 ECSIT EGFR EIF4E FASLG FGF17 FGF22 FGF6 GNA14 GNGT1 GRB2 GRK2 GSK3B HRAS HSP90B1 IL2RG IL4 IRAK4 ITPR2 LCK MAP2K3 MAP2K6 MAP3K7 MAPK1 MAPK10 MAPK8 MAPK9 MAPKAP1 MKNK1 MKNK2 MYD88 NCK1 NFKBIB NGF NOD1 PAK4 PDK1 PFN1 PIK3R3 PIKFYVE PIN1 PITX2 PLA2G12A PLCB1 PLCG1 PPP1CA PPP2R1B PRKAA2 PRKAG1 PRKAR2A PRKCB PTEN PTPN11 RAC1 RAF1 RALB RIPK1 RIT1 RPS6KA1 RPS6KA3 RPTOR SFN SLA SLC2A1 SMAD2 SQSTM1 STAT2 TBK1 THEM4 TIAM1 TNFRSF1A TRAF2 TRIB3 TSC2 UBE2D3 UBE2N VAV3 YWHAB
Column: Table6.XLSX-Sheet1-Unnamed_39
Caption: Click here for additional data file

Genes (96): ABCA1 ADAM10 ANP32E AP1G1 AP2B1 AP2M1 AP2S1 AP3B1 AP3S1 ARCN1 ARF1 ARFGAP3 ARFGEF1 ARFGEF2 ARFIP1 ATP1A1 ATP6V1B1 ATP6V1H ATP7A BET1 BNIP3 CAV2 CD63 CLCN3 CLN5 CLTA CLTC COG2 COPB1 COPB2 COPE CTSC DNM1L DOP1A DST EGFR ERGIC3 GALC GBF1 GLA GNAS GOLGA4 GOSR2 ICA1 IGF2R KIF1B KRT18 LAMP2 LMAN1 M6PR MAPK1 MON2 NAPA NAPG OCRL PAM PPT1 RAB14 RAB22A RAB2A RAB5A RAB9A RER1 RPS6KA3 SCAMP1 SCAMP3 SCRN1 SEC22B SEC24D SEC31A SGMS1 SH3GL2 SNAP23 SNX2 SOD1 SSPN STAM STX12 STX16 STX7 TMED10 TMED2 TMX1 TOM1L1 TPD52 TSG101 TSPAN8 USO1 VAMP3 VAMP4 VAMP7 VPS45 VPS4B YIPF6 YKT6 ZW10
Column: Table6.XLSX-Sheet1-Unnamed_40
Caption: Click here for additional data file

Genes (49): ABCC1 ATOX1 CAT CDKN2D EGLN2 ERCC2 FES FTL G6PD GCLC GCLM GLRX GLRX2 GPX3 GPX4 GSR HHEX HMOX2 IPCEF1 JUNB LAMTOR5 LSP1 MBP MGST1 MPO MSRA NDUFA6 NDUFB4 NDUFS2 NQO1 OXSR1 PDLIM1 PFKP PRDX1 PRDX2 PRDX4 PRDX6 PRNP PTPA SBNO2 SCAF4 SELENOS SOD1 SOD2 SRXN1 STK25 TXN TXNRD1 TXNRD2
Column: Table6.XLSX-Sheet1-Unnamed_41
Caption: Click here for additional data file

Genes (135): ACE ACKR5 ACRBP ACRV1 ACTL7B ADAD1 ADAM2 ADCYAP1 AGFG1 AKAP4 ALOX15 ARL4A ART3 AURKA BRAF BUB1 CAMK4 CCNA1 CCNB2 CCT6B CDK1 CDKN3 CFTR CHFR CHRM4 CLGN CLPB CLVS1 CNIH2 COIL CRISP2 CSNK2A2 CST8 DBF4 DCC DDX25 DDX4 DMC1 DMRT1 DNAJB8 DPEP3 ELOVL3 EZH2 GAD1 GAPDHS GFI1 GMCL1 GRM8 GSG1 GSTM3 H1-6 HBZ HOXB1 HSPA1L HSPA2 HSPA4L HTR5A IDE IFT88 IL12RB2 IL13RA2 IP6K1 JAM3 KIF2C LDHC LPIN1 MAP7 MAST2 MEP1B MLF1 MLLT10 MTNR1A MTOR NAA11 NCAPH NEFH NEK2 NF2 NOS1 NPHP1 NPY5R OAZ3 ODF1 PACRG PAPOLB PARP2 PCSK1N PCSK4 PDHA2 PEBP1 PGK2 PGS1 PHF7 PHKG2 PIAS2 POMC PRKAR2A PRM2 PSMG1 RAD17 RFC4 RPL39L SCG3 SCG5 SEPTIN4 SHE SIRT1 SLC12A2 SLC2A5 SNAP91 SPATA6 SPMAP2 STAM2 STRBP SYCP1 TALDO1 TCP11 TEKT2 TKTL1 TLE4 TNNI3 TNP1 TNP2 TOPBP1 TSN TSSK2 TTK TUBA3C TULP2 VDAC3 YBX2 ZC2HC1C ZC3H14 ZNRF4 ZPBP
Column: Table6.XLSX-Sheet1-Unnamed_42
Caption: Click here for additional data file

Genes (54): ACVR1 APC ARID4B BCAR3 BMP2 BMPR1A BMPR2 CDH1 CDK9 CDKN1C CTNNB1 ENG FKBP1A FNTA FURIN HDAC1 HIPK2 ID1 ID2 ID3 IFNGR2 JUNB KLF10 LEFTY2 LTBP2 MAP3K7 NCOR2 NOG PMEPA1 PPM1A PPP1CA PPP1R15A RAB31 RHOA SERPINE1 SKI SKIL SLC20A1 SMAD1 SMAD3 SMAD6 SMAD7 SMURF1 SMURF2 SPTBN1 TGFB1 TGFBR1 TGIF1 THBS1 TJP1 TRIM33 UBE2D3 WWTR1 XIAP
Column: Table6.XLSX-Sheet1-Unnamed_43
Caption: Click here for additional data file

Genes (200): ABCA1 ACKR3 AREG ATF3 ATP2B1 B4GALT1 B4GALT5 BCL2A1 BCL3 BCL6 BHLHE40 BIRC2 BIRC3 BMP2 BTG1 BTG2 BTG3 CCL2 CCL20 CCL4 CCL5 CCN1 CCND1 CCNL1 CCRL2 CD44 CD69 CD80 CD83 CDKN1A CEBPB CEBPD CFLAR CLCF1 CSF1 CSF2 CXCL1 CXCL10 CXCL11 CXCL2 CXCL3 CXCL6 DENND5A DNAJB4 DRAM1 DUSP1 DUSP2 DUSP4 DUSP5 EDN1 EFNA1 EGR1 EGR2 EGR3 EHD1 EIF1 ETS2 F2RL1 F3 FJX1 FOS FOSB FOSL1 FOSL2 FUT4 G0S2 GADD45A GADD45B GCH1 GEM GFPT2 GPR183 HBEGF HES1 ICAM1 ICOSLG ID2 IER2 IER3 IER5 IFIH1 IFIT2 IFNGR2 IL12B IL15RA IL18 IL1A IL1B IL23A IL6 IL6ST IL7R INHBA IRF1 IRS2 JAG1 JUN JUNB KDM6B KLF10 KLF2 KLF4 KLF6 KLF9 KYNU LAMB3 LDLR LIF LITAF MAFF MAP2K3 MAP3K8 MARCKS MCL1 MSC MXD1 MYC NAMPT NFAT5 NFE2L2 NFIL3 NFKB1 NFKB2 NFKBIA NFKBIE NINJ1 NR4A1 NR4A2 NR4A3 OLR1 PANX1 PDE4B PDLIM5 PER1 PFKFB3 PHLDA1 PHLDA2 PLAU PLAUR PLEK PLK2 PLPP3 PMEPA1 PNRC1 PPP1R15A PTGER4 PTGS2 PTPRE PTX3 RCAN1 REL RELA RELB RHOB RIGI RIPK2 RNF19B SAT1 SDC4 SERPINB2 SERPINB8 SERPINE1 SGK1 SIK1 SLC16A6 SLC2A3 SLC2A6 SMAD3 SNN SOCS3 SOD2 SPHK1 SPSB1 SQSTM1 STAT5A TANK TAP1 TGIF1 TIPARP TLR2 TNC TNF TNFAIP2 TNFAIP3 TNFAIP6 TNFAIP8 TNFRSF9 TNFSF9 TNIP1 TNIP2 TRAF1 TRIB1 TRIP10 TSC22D1 TUBB2A VEGFA YRDC ZBTB10 ZC3H12A ZFP36
Column: Table6.XLSX-Sheet1-Unnamed_44
Caption: Click here for additional data file

Genes (113): ALDH18A1 ARFGAP1 ASNS ATF3 ATF4 ATF6 ATP6V0D1 BAG3 BANF1 CALR CCL2 CEBPB CEBPG CHAC1 CKS1B CNOT2 CNOT4 CNOT6 CXXC1 DCP1A DCP2 DCTN1 DDIT4 DDX10 DKC1 DNAJA4 DNAJB9 DNAJC3 EDC4 EDEM1 EEF2 EIF2AK3 EIF2S1 EIF4A1 EIF4A2 EIF4A3 EIF4E EIF4EBP1 EIF4G1 ERN1 ERO1A EXOC2 EXOSC1 EXOSC10 EXOSC2 EXOSC4 EXOSC5 EXOSC9 FKBP14 FUS GEMIN4 GOSR2 H2AX HERPUD1 HSP90B1 HSPA5 HSPA9 HYOU1 IARS1 IFIT1 IGFBP1 IMP3 KDELR3 KHSRP KIF5B LSM1 LSM4 MTHFD2 MTREX NABP1 NFYA NFYB NHP2 NOLC1 NOP14 NOP56 NPM1 PAIP1 PARN PDIA5 PDIA6 POP4 PREB PSAT1 RPS14 RRP9 SDAD1 SEC11A SEC31A SERP1 SHC1 SKIC3 SLC1A4 SLC30A5 SLC7A5 SPCS1 SPCS3 SRPRA SRPRB SSR1 STC2 TARS1 TATDN2 TSPYL2 TUBB2A VEGFA WFS1 WIPI1 XBP1 XPOT YIF1A YWHAZ ZBTB17
Column: Table6.XLSX-Sheet1-Unnamed_45
Caption: Click here for additional data file

Genes (144): ABCC1 ACVR2A ADD3 ADGRL2 ADORA2B AGGF1 AKT3 AMPH ANXA2 ANXA4 APBB2 ARHGEF9 ATP2B1 ATP2B4 ATP2C1 ATRN ATRX ATXN1 BCKDHB BDNF BHLHE40 BMPR1A CACNA1A CAP2 CAV1 CCN1 CDC42BPA CDK13 CDKN1B CDON CELF2 CITED2 COL11A1 COL1A1 COL1A2 COL3A1 COL5A2 DAB2 DBP DDAH1 DLC1 DLG1 DMAC2L DUSP1 DYRK1A EFEMP1 ERBB2 F3 FBLN5 FHL2 FYN FZD2 GCNT1 GJA1 GRK5 HAS2 ICA1 ID1 IGF1R IGFBP5 INPP4B INSIG1 IRS1 ITGB3 KALRN KCNMA1 KIT LAMC1 LDLR LPAR1 LTBP1 MAGI2 MAP1B MAP2K5 MAPK14 MET MGLL MGMT MIOS MMP16 MRPS31 MT1E MTA1 MYC NEK7 NFIB NFKB1 NIPBL NOTCH2 NR1D2 NR3C1 NRP1 PDGFRB PDLIM5 PEX14 PHF3 PIAS3 PIK3CD PIK3R3 PLCB4 PLPP3 PMP22 PPARG PRDM2 PRKAR2B PRKCA PRKCE PTEN PTGFR PTPN21 PTPRM RASA2 RBPMS RGS4 RND3 RUNX1 RXRA SCAF8 SCHIP1 SCN8A SDC2 SERPINE1 SFMBT1 SIPA1L1 SLC67A1 SLC7A1 SMAD3 SMAD7 SNAI2 SPOP SRI SYNE1 SYNJ2 TENT4A TFPI TGFBR2 TGFBR3 TJP1 TOGARAM1 VAV2 VLDLR WDR37 YTHDC1 ZMIZ1
Column: Table6.XLSX-Sheet1-Unnamed_46
Caption: Click here for additional data file

Genes (158): ABCB1 ACAA1 AGO2 ALAS1 ALDOA AMD1 AP2S1 APOM AQP3 ARRB2 ASNS ATF3 ATP6V1C1 ATP6V1F BAK1 BCL2L11 BID BMP2 BSG BTG1 BTG2 BTG3 C4BPB CA2 CASP3 CCK CCND3 CCNE1 CDC34 CDC5L CDK2 CDKN1C CDKN2B CDO1 CEBPG CHKA CHRNA5 CLCN2 CLTB CNP COL2A1 CREG1 CTSV CXCL2 CYB5B CYB5R1 CYP1A1 DDX21 DGAT1 DLG4 DNAJA1 DNAJB1 E2F5 EIF2S3 EIF5 ENO2 EPCAM EPHX1 FEN1 FGF18 FKBP4 FMO1 FOS FOSB FURIN GAL GCH1 GGH GLS GPX3 GRINA GRPEL1 H2AX HLA-F HMOX1 HNRNPU HSPA13 HSPA2 HTR7 HYAL2 ICAM1 IGFBP2 IL6 IL6ST IRF1 JUNB KCNH2 KLHDC3 LHX2 LYN MAOA MAPK8IP2 MARK2 MGAT1 MMP14 MRPL23 MSX1 NAT1 NFKBIA NKX2-5 NPTX2 NPTXR NR4A1 NTRK3 NUP58 NXF1 OLFM1 ONECUT1 PARP2 PDAP1 PDLIM3 PLCL1 POLE3 POLG2 POLR2H PPAT PPIF PPP1R2 PPT1 PRKACA PRKCD PRPF3 PSMC3 PTPRD RAB27A RASGRP1 RET RFC4 RHOB RPN1 RRAD RXRB SELENOW SHOX2 SIGMAR1 SLC25A4 SLC6A12 SLC6A8 SOD2 SPR SQSTM1 STARD3 STIP1 STK25 SULT1A1 TACR3 TAP1 TARS1 TCHH TFRC TGFBRAP1 TMBIM6 TST TUBA4A TYRO3 UROD WIZ YKT6
Column: Table6.XLSX-Sheet1-Unnamed_47
Caption: Click here for additional data file

Genes (42): ADAM17 AXIN1 AXIN2 CCND2 CSNK1E CTNNB1 CUL1 DKK1 DKK4 DLL1 DVL2 FRAT1 FZD1 FZD8 GNAI1 HDAC11 HDAC2 HDAC5 HEY1 HEY2 JAG1 JAG2 KAT2A LEF1 MAML1 MYC NCOR2 NCSTN NKD1 NOTCH1 NOTCH4 NUMB PPARD PSEN2 PTCH1 RBPJ SKP2 TCF7 TP53 WNT1 WNT5B WNT6
Column: Table6.XLSX-Sheet1-Unnamed_48
Caption: Click here for additional data file

Genes (200): ABCC2 ABCC3 ABCD2 ABHD6 ACO2 ACOX1 ACOX2 ACOX3 ACP1 ACP2 ACSM1 ADH1C ADH5 ADH7 AHCY AKR1C2 AKR1C3 ALAS1 ALDH2 ALDH3A1 ALDH9A1 ANGPTL3 AOX1 AP4B1 APOE AQP9 ARG1 ARG2 ARPP19 ASL ATOH8 ATP2A2 BCAR1 BCAT1 BLVRB BPHL CA2 CASP6 CAT CBR1 CCL25 CD36 CDA CDO1 CES1 CFB CNDP2 COMT CROT CRP CSAD CYB5A CYFIP2 CYP17A1 CYP1A1 CYP1A2 CYP26A1 CYP27A1 CYP2C18 CYP2E1 CYP2J2 CYP2S1 CYP4F2 DCXR DDAH2 DDC DDT DHPS DHRS1 DHRS7 ECH1 ELOVL5 ENPEP ENTPD5 EPHA2 EPHX1 ESR1 ETFDH ETS2 F10 F11 FABP1 FAH FAS FBLN1 FBP1 FETUB FMO1 FMO3 G6PC1 GABARAPL1 GAD1 GART GCH1 GCKR GCLC GCNT2 GNMT GSR GSS GSTA3 GSTM4 GSTO1 GSTT2 HACL1 HES6 HGFAC HMOX1 HNF4A HPRT1 HRG HSD11B1 HSD17B2 ID2 IDH1 IGF1 IGFBP1 IGFBP4 IL1R1 IRF8 ITIH1 ITIH4 JUP KARS1 KYNU LCAT LEAP2 LONP1 LPIN2 MAN1A1 MAOA MARCHF6 MBL2 MCCC2 MPP2 MT2A MTHFD1 NDRG2 NFS1 NINJ1 NMT1 NPC1 NQO1 PAPSS2 PC PDK4 PDLIM5 PEMT PGD PGRMC1 PINK1 PLG PMM1 POR PPARD PROS1 PSMB10 PTGDS PTGES PTGES3 PTGR1 PTS PYCR1 RAP1GAP RBP4 REG1A RETSAT SAR1B SERPINA6 SERPINE1 SERTAD1 SHMT2 SLC12A4 SLC1A5 SLC22A1 SLC35B1 SLC35D1 SLC46A3 SLC6A12 SLC6A6 SMOX SPINT2 SSR3 TAT TDO2 TGFB2 TKFC TMBIM6 TMEM176B TMEM97 TNFRSF1A TPST1 TTPA TYR UGDH UPB1 UPP1 VNN1 VTN XDH
Column: Table6.XLSX-Sheet1-Unnamed_49
Caption: Click here for additional data file

Paper: PMC9130860 (part 2 of 2)
